Source: Rummagene, which extracts columns of genes from supplementary tables. Genes are given as human symbols even where the study used another organism, and not in the table's order.

Genes (82): URGCP ADORA2B SETDB1 IRX3 SPRY1 ALKBH4 ZNF142 ZNF337 TMEM79 SIAH1 TSKU RIN2 TIGD5 FBXO32 PPRC1 ZNF689 AURKA KANSL1 FHIP2A ZNF343 KIFC1 KBTBD4 AKAP17A E2F2 FOXA2 TADA1 BDNF CHST3 RUNX2 BMP4 JADE2 INO80D MYC AJUBA PLEKHG3 ARL4A PELO PIGC CSF2 TRIB3 PHLDA1 NCAPD2 CENPA BNIP1 RRS1 ZNF746 PTHLH LIF COIL PLAU SNRNP35 ZNF112 HJURP ELF2 BCL3 DKK1 NUP153 CLCF1 IRF2BP2 BCAR3 ARMC7 ARID5B FJX1 SUV39H1 SCAF8 PPAN ZNF830 ARID1A RGS4 IL6 ZNF586 KTI12 TRIM32 NABP1 TNFRSF1A BHLHE40 PCGF1 SETD1A MTPAP KLF6 GMEB2 PSRC1
Column: oncotarget-07-84675-s003.xlsx-OTX015_signatures-Unnamed_1
Caption: time-dependent manner in both NSCLC sensitive and resistant cell lines (Figure 4, Supplementary Figures **S4**)

Genes (73): FOXC1 FAM43A ARL4A ID2 KLHL28 H4C14 TNFSF9 BAIAP2 RASD1 GADD45A LFNG FZD9 JPT1 PIM3 NRARP RYBP CEBPA BRD2 METRNL WDR47 ZFP36 CCN2 MYLIP FOS PPP1R10 H2AC18 TOB1 SERTAD1 BAMBI CHCHD7 EFNB2 PPDPF BCL6 MKNK2 RAB11B RGS2 TXNIP TDP1 EGR1 B3GNT2 CBX4 ING1 NXF1 TST ZNF280C H2BC5 SOWAHC ADM HES6 GTF2B IRX2 RHPN2 H2AC19 TENT5C CSRNP2 H2BC12 SERPINI1 NPTX2 TUFT1 H2BC21 PIK3R1 TM7SF2 UBXN4 H2AC6 HBEGF PELI1 DDIT4L FAM53C MIDN IRF7 KLF2 ZSWIM6 SSBP3
Column: oncotarget-07-84675-s003.xlsx-OTX015_signatures-Unnamed_3
Caption: time-dependent manner in both NSCLC sensitive and resistant cell lines (Figure 4, Supplementary Figures **S4**)

Genes (78): UNKL ASB8 PCED1B MMP24 E2F2 NUAK1 CXCL8 FOXA2 MBIP TRIML2 ZNF586 SETDB1 EDN2 ZBED5 TXNIP SMAD5 UPF2 DDIT4 SIAH1 PCGF1 PDE4B PDE4D ELF2 PLAU NCOA7 HNF1B TIGD5 CREBZF KRT17 PLD6 KRT6A MAL2 CENPA DKK1 ASXL1 ZNF830 COIL MDK PPRC1 EPCAM ZNF343 ZMYND8 AKAP17A VEZF1 INTS6 ZNF689 FOXF2 PKDCC CLDN7 NR5A2 YTHDF2 ZBTB33 ZNF22 SRC HOXA5 PRICKLE2 BANP LIF AEN BDNF PRSS2 TNRC6A BIRC3 TRIM32 VAV3 CLCF1 TACSTD2 ATXN1L KLHL9 SINHCAF RTL6 ARHGAP19 STC2 ZNF444 CCL2 ZNF142 CGN IRS1
Column: oncotarget-07-84675-s003.xlsx-OTX015_signatures-Unnamed_5
Caption: time-dependent manner in both NSCLC sensitive and resistant cell lines (Figure 4, Supplementary Figures **S4**)

Genes (77): MZF1 H2BC5 CITED4 BRD2 EIF5A ARL4A NXF1 B3GNT2 SCG5 TENT5C ING1 H4C15 ATP5MK ABHD17B ZNF296 BCL6 POLR2A ETV5 TNFSF9 FGFR3 RPS2 H2AC25 JUND GFPT2 ZNF280C SOCS1 PPP1R10 MYLIP H3C2 MIDN PELI1 ATF5 GADD45B FAM53C BAMBI H2AC6 HELZ2 IRF7 MAP2K3 HBEGF TM7SF2 ANTKMT FOXD1 GTF2B DNMT3B ZSWIM6 ZFP36 NHERF1 HES6 CIRBP RHOB BAIAP2 H2BC12 H2BC21 H2AC18 SERTAD1 ZNF280A H2AC19 H4C14 H2AC11 FZD7 MAP7D1 LFNG BTG2 CSRNP2 FOS KLF2 TNFRSF10D CBX4 ANGPTL4 IER5 FZD9 CHCHD7 EFNB2 MKNK2 WDR47 HERPUD1
Column: oncotarget-07-84675-s003.xlsx-OTX015_signatures-Unnamed_7
Caption: time-dependent manner in both NSCLC sensitive and resistant cell lines (Figure 4, Supplementary Figures **S4**)

Genes (83): CLCF1 YARS2 AJUBA ARHGAP19 SH3RF2 FBXO32 RTL6 BRIX1 ZMAT3 E2F5 CCL2 SRC NACC1 ZNF365 KRT80 ATN1 STAMBPL1 SETDB1 UBXN4 NDP TRIM47 GAR1 MMACHC RIN2 MECOM HOXC6 YWHAE ZNF689 DKK1 COIL RGS19 SBNO2 ZNF573 SPRY1 DEDD TDP1 ARL14 TOMM40L TNS3 ARL4A CCDC59 TFAP4 RBM47 BCL3 HOXA5 IRS1 SLC11A2 ADORA2B CXCL8 NCOA7 CYP1B1 MTA3 UBALD1 RNF214 ZBTB4 ZC3HC1 RAI1 PTPRE UNC50 LTV1 IL7R KEAP1 RACGAP1 DDX59 USP21 ZMYND8 BCL2L1 PRKCH TACO1 PIGC TP63 CSF2 RNF145 ERAP2 JADE2 DLGAP5 ZNF32 AURKA RUNX2 GEMIN6 DCAF15 PRDM10 GCNT2
Column: oncotarget-07-84675-s003.xlsx-OTX015_signatures-Unnamed_9
Caption: time-dependent manner in both NSCLC sensitive and resistant cell lines (Figure 4, Supplementary Figures **S4**)

Genes (76): NXF1 HES6 CDKN2D FAM53C SERTAD1 HSPA1B TXNIP H2AC6 INSIG1 PELI1 BRD2 SYNM SPTAN1 SLC9A1 BAMBI FOS RHPN2 WDR47 ZCCHC24 PPP1R13B LRWD1 TAX1BP3 TUBB3 TUFT1 ATF5 IRF7 PDXP MAP2K3 FZD9 OSGIN1 EFNB2 CCN2 H2BC21 H4C14 HELZ2 CYB5R1 PAG1 METRNL NOTCH1 GFPT2 H4C15 H2AC19 ETV5 LFNG DCXR CDKN1A TM7SF2 COQ10A H2BC12 ADARB1 H2AC18 CSRNP2 TENT5C VASN CAPN5 SLC2A8 SLC26A6 TST MFGE8 NHERF1 HBEGF POLR2A FGFR3 MKNK2 CEMIP2 SERPINI1 ZSWIM6 EIF5A RASD1 MIDN H2BC5 ZFP36 CBX4 GLS MYLIP CHCHD7
Column: oncotarget-07-84675-s003.xlsx-OTX015_signatures-Unnamed_11
Caption: time-dependent manner in both NSCLC sensitive and resistant cell lines (Figure 4, Supplementary Figures **S4**)

Genes (85): PPDPF FST PIGC GRINA PCGF6 LTBR ATXN2L PKM BAAT F2RL1 HNF1B NACC1 JOSD2 KCMF1 MGRN1 TPM4 SBNO2 RTN4RL2 LIF TNRC6A SMARCB1 MGAT4B RAI1 EREG SLC3A1 ASXL1 USP21 RTL6 DTX2 SLC11A2 VAV3 H2AX SMARCC2 UBALD1 RASSF6 BRSK1 DET1 CLDN2 STAMBPL1 MAZ BCL9L NCOA7 TFAP4 TCF3 TRIML2 KEAP1 ARHGAP19 HINT3 BCL2L1 NECTIN2 ARHGEF1 CDC42BPB RFFL PRRC2A INO80E TOMM40L PCED1B EDN2 ZNF689 EPHX1 HMGA1 CNOT3 RNF214 ATN1 ADGRG6 YWHAE PMEPA1 WNT7B SCAF1 IGFBP4 GTF2I ZNF444 DKK1 PABPN1 UCP2 PHF2 SRC SIRPA CSNK1E ZMYND8 PACS1 IGFBP1 PDE4D CCL2 HNRNPUL1
Column: oncotarget-07-84675-s003.xlsx-OTX015_signatures-Unnamed_13
Caption: time-dependent manner in both NSCLC sensitive and resistant cell lines (Figure 4, Supplementary Figures **S4**)

Genes (64): LRCH4 IRF7 SPINT2 LFNG AMFR H2BC5 H4C14 CDKN1A FOXD1 HES6 GLS IRF1 TUBB3 MYLIP AFMID PLD3 DYNLL2 DPP7 FZD9 CDC14B DPYSL4 VASN NHERF1 SLC25A10 GFOD2 TAF15 H2AC25 KLF2 HELZ2 SPSB3 DCXR WTAP OSGIN1 SPATA2L SLC9A1 ZNF672 SLC26A6 UBAC2 NOCT HSPA1A RBM14 SNF8 H2BC12 CUEDC1 FGFR3 KHDRBS3 H4C15 HSPA1B RPS6KB2 SERTAD1 NOTCH1 PIGQ EIF5A ZFP36 SLC2A8 TP53I13 H2AC18 ZYX FAM53C PDXP EFNB2 MIDN MKNK2 ASMTL
Column: oncotarget-07-84675-s003.xlsx-OTX015_signatures-Unnamed_15
Caption: time-dependent manner in both NSCLC sensitive and resistant cell lines (Figure 4, Supplementary Figures **S4**)

Genes (81): GAR1 UBE2E1 TRIP6 UNC50 GTF2I ELFN2 YARS2 RCAN1 NRP1 DLGAP5 JADE2 IL6 ARL14 TBL1XR1 PHF19 TP63 DIO2 HOXA5 MLKL E2F2 NDP ZNF689 PLEKHA2 SLC11A2 PPIL1 CYP1B1 CXCL8 IL7R FBXO32 ZNF32 FAIM DBNDD2 TGFB2 HNMT POLE2 VEGFC PRORP KAT2A CSF2 TOMM40L KRT80 CCL2 COQ3 ZNF827 PDGFC EVA1A KCNN4 ACOT2 EMP1 TRIM6 SFXN4 CASP4 TIMCC GNA15 XPOT MTA3 PIGC NSMAF TNS3 PRKCH ADORA1 TTC27 RBMX CEP41 MACROH2A2 SMARCAL1 TACO1 RBM47 INTS3 FAM171A1 BRIX1 LYSMD2 VCAM1 ADORA2B CTPS2 CILK1 TRIB3 RIN2 HNRNPD DKK1 STING1
Column: oncotarget-07-84675-s003.xlsx-OTX015_signatures-Unnamed_17
Caption: time-dependent manner in both NSCLC sensitive and resistant cell lines (Figure 4, Supplementary Figures **S4**)

Genes (76): H2AC19 KHDRBS3 IRF7 TST H4C15 RBM14 FGFR3 H2AC6 FZD9 VASN CKB SERTAD1 TENT5C MIDN DCXR CEMIP2 ZSWIM6 H1-10 FNBP1 CHCHD7 TAX1BP3 ZCCHC24 GFPT2 POLR2A WDR47 HES6 PNPLA2 SERPINI1 NXF1 RHPN2 EIF4EBP2 H2AX H2BC21 DGAT1 OSBPL6 EPB41L5 ADARB1 SLC9A1 CCN2 SPTAN1 CNNM4 GLS TUBB3 NHERF1 OSGIN1 CAPN5 PLXNA3 HELZ2 CRISPLD2 H2AC20 H2BC5 H2BC12 FOS CSRNP2 SLC25A4 NEU1 H2BC11 MARCKSL1 SLC6A8 CDKN1A HBEGF H1-0 SYNM H4C14 OCEL1 BRD2 METRNL DUSP14 SSBP3 TUBB4B H2AC18 DGKQ TMEM158 SRXN1 CCDC85B TM7SF2
Column: oncotarget-07-84675-s003.xlsx-OTX015_signatures-Unnamed_19
Caption: time-dependent manner in both NSCLC sensitive and resistant cell lines (Figure 4, Supplementary Figures **S4**)

Genes (85): ZBTB4 PDE4D YWHAE TOMM40L KEAP1 NNMT SGCE HOXB8 CXCL8 BCL2L1 IGFBP1 ZNF32 FGFBP1 CCL2 PDK4 FGA MACROH2A2 GAR1 KRT80 PHF2 PAPPA RGS19 GCNT3 ZNF532 UBALD1 HOXC8 PRSS2 IGFBP3 CLCF1 E2F2 VAV3 HNF1B SLC3A1 BRSK1 RFNG MTA3 DBNDD2 CLDN2 F2RL1 TACSTD2 SACK1H CYP24A1 DKK1 EMP1 TM4SF20 CYP26B1 TNS3 INTS3 TXNIP PRICKLE2 ZNF689 DIPK1B TRIML2 TRIP6 HOXB7 MVB12B ABCC2 EDN2 PLIN2 CGN CEP41 PCED1B MLLT11 FAM171A1 FST MDK BAAT EPCAM CDH1 UNC50 BDNF GDF15 NRG1 MMP24 SCNN1A GTF2I PRORP PCGF2 NUAK2 MAL2 GAL3ST1 DHRS3 PIGC LTBR PLAU
Column: oncotarget-07-84675-s003.xlsx-OTX015_signatures-Unnamed_21
Caption: time-dependent manner in both NSCLC sensitive and resistant cell lines (Figure 4, Supplementary Figures **S4**)

Genes (77): FGFR3 POLR2A PIGQ H4C14 KHDRBS3 H2AC18 CHCHD7 LRCH4 ULK1 LRWD1 SLC25A19 SLC30A3 SPRYD3 SLC33A2 HES6 MKNK2 UNC119 DGCR6 CHMP1B FOXD1 OSBPL6 NCKIPSD CAPN5 H2BC21 SPATA2L YJU2B H2AC11 H2BC12 FAM120B OSGIN1 MYLIP CCDC92 GFOD2 PDLIM7 H2BC5 ASMTL RPS6KB2 H4C15 SLC2A8 CDKN1A H2AC6 SPSB3 FNBP1 SAT1 TUBG1 ATF5 HES4 FZD9 SERTAD1 FAM53C EHD1 NOCT H2AC25 PLD3 SLC26A6 H2AJ NXF1 EPB41L5 TM7SF2 H2BC11 BRD2 SLC25A22 TST IRF7 HELZ2 SLC9A1 H2AC19 SERPINI1 DPYSL4 DCXR TAF6L H3C10 H1-0 POLR1G GLS RBM14 NHERF1
Column: oncotarget-07-84675-s003.xlsx-OTX015_signatures-Unnamed_23
Caption: time-dependent manner in both NSCLC sensitive and resistant cell lines (Figure 4, Supplementary Figures **S4**)

Genes (84): FGFBP1 CAP2 CXCL8 FAM171A1 ACOT2 BCAT1 PPARG EVA1A NSMAF GTF3C6 IL7R TOMM40L DIO2 CILK1 HNRNPD TFPI TRIB3 MALL TXNRD2 ADGRF1 TSPAN8 HNMT RCAN1 MACROH2A2 ATP9A KRT80 TBL1XR1 TNS3 TGFB2 AIM2 ALDH1A3 GAR1 CASP4 CEP41 NRP1 PSMB8 TNFRSF14 MTA3 TRAF3IP2 PLAC8 SPRY1 ACOT1 EEF1AKMT3 IFNGR2 IL6 RAB3IP TRIP6 SFXN4 DBNDD2 POLE2 TP63 GCNT3 COQ3 PHF19 VEGFC TCEA3 MGST2 MAPK13 NDP MCM2 EMP1 TMEM156 GDF15 VCAM1 C1QTNF1 VPS52 CCL2 MLKL GNA15 SNCG E2F2 ECHDC2 CXCL6 PRORP STING1 JADE2 PTGS2 ELFN2 PPIL1 CTPS2 KCNN4 LTBR PRKCH PIGB
Column: oncotarget-07-84675-s003.xlsx-OTX015_signatures-Unnamed_25
Caption: time-dependent manner in both NSCLC sensitive and resistant cell lines (Figure 4, Supplementary Figures **S4**)

Genes (78): H2AC11 CRISPLD2 NRIP3 SLC25A1 H2AC6 TUFT1 SERTAD1 RFESD TMEM191B SERPINI1 CHCHD7 OSGIN1 KHDRBS3 H2AC20 DCXR NXF1 H2BC11 FNBP1 H2AX CDKN1A POLR2A TMEM158 ADARB1 TUBB3 FAM89B TAX1BP3 HBEGF H3C10 H2AJ H4C15 H1-2 SRXN1 SLC25A4 TXNIP POLG ASNS FGFR3 BAIAP2 CNFN H2BC5 PDLIM7 SYNM TM7SF2 BRD2 SLC6A8 MARCKSL1 POFUT1 OGDH H2AC19 DGKQ MXD4 HES6 OCEL1 CKB STXBP1 MIDN PLXNA3 H4C14 H4C8 H2AC18 H2BC12 TST PNPLA2 IRF7 PEG10 CSRNP2 VASN MAPK8IP3 H1-10 EPHX1 FZD9 H1-0 FAM234A NHERF1 H2BC21 DGAT1 NEU1 CCDC85B
Column: oncotarget-07-84675-s003.xlsx-OTX015_signatures-Unnamed_27
Caption: time-dependent manner in both NSCLC sensitive and resistant cell lines (Figure 4, Supplementary Figures **S4**)

Genes (88): PAPPA TEAD2 ZNF32 DBNDD2 S100A3 TMEM156 PTPA CACNG6 ATP9A FST PRICKLE2 DNAJC22 MMP24 SLC7A7 TRIP6 CXCL16 SLC3A1 VAV3 CTPS2 CLDN2 SNAP25 IGFBP1 EMP1 RAP1GAP MACROH2A2 DOK4 PPFIBP2 ENTREP3 PMEPA1 HOXB8 GPRC5C TM4SF4 CLPP RAB3IL1 F2RL1 BAIAP2L2 MAPK3 GPX2 SIRPA C1QTNF6 STAT4 SUSD2 SORBS3 BAAT PDK4 ANXA8L1 IGFBP3 PCED1B CXCL5 CYP24A1 FGFBP1 HAVCR1 CDH1 RASSF2 TM4SF18 DIPK1B CXCL8 GCNT3 ALPK2 DKK1 DBNDD1 ALDH3A1 NTRK3 JAG1 LPP E2F2 GPRIN2 FGA TNFSF12 KCNF1 PTGS2 SLC2A3 FGB CCL2 CCDC106 TNS3 MAPKAPK3 FAM171A1 KRT80 ADGRG1 TM4SF20 STK32B TMEM98 TRIML2 TXNRD2 RBPMS2 TM4SF1 AGR2
Column: oncotarget-07-84675-s003.xlsx-OTX015_signatures-Unnamed_29
Caption: time-dependent manner in both NSCLC sensitive and resistant cell lines (Figure 4, Supplementary Figures **S4**)

Genes (70): F8A3 OGDH TAF12 RRAS2 KHDRBS3 ADARB1 OSGIN1 CLEC2D H4C15 EID2B CNFN H2BC5 BAIAP2 ERAP2 EIF4EBP2 RASSF6 TDP1 HES6 DHRS2 SERTAD1 H2AC11 SCAND1 H2AC18 SPECC1 H2AC25 UGP2 METRN H2BC11 CCS H2AC6 H2AX H2BC21 CHMP1B CCDC85B H1-10 SGSH EPHX1 SEMA3E SLC30A3 TUBB3 TM7SF2 ZMAT3 UCP2 PPDPF FAM234A GPS2 H4C14 IRF7 ASMTL TUBB6 H1-0 H2AJ POLR2A NEU1 H2AC19 F8A1 RETSAT INA ABCB8 H3C10 PDLIM7 ZNF394 H2BC12 HBEGF PNPLA2 DCXR H2AC20 PRKAR1B CLEC11A POFUT1
Column: oncotarget-07-84675-s003.xlsx-OTX015_signatures-Unnamed_31
Caption: time-dependent manner in both NSCLC sensitive and resistant cell lines (Figure 4, Supplementary Figures **S4**)

Genes (82): MAPK13 SLC43A3 PLAC8 KRT80 ANXA3 S100A2 ACOX2 CTPS2 IFRD2 CXCL6 AURKA MCM5 MRPL23 PRKCH TRIP6 CCNA2 CEP41 CCL2 MLKL E2F2 PTGS2 IL7R PHF19 GDF15 PRORP EFEMP1 EVA1A TGFB2 NRP1 ECHDC2 EMP1 KCNN4 ARHGDIB UFC1 TUBB DIO2 SNCG POLE2 ERAP2 MALL FAM171A1 GTF2I ETV4 CXCL8 TRIB3 TFPI IFI44L SMAGP NAGPA CAV1 ADGRF1 GNA15 STING1 ICAM3 NSMAF JADE2 VEGFC HNMT PYCR1 TP63 ACSL5 TNS3 TSPAN8 RAB3IP KYNU PARP8 ACOT2 ANXA10 TNFSF10 GTF3C6 BCAT1 VAMP8 TPX2 TNC ALDH1A3 PRC1 LAMB3 MYOF DBNDD2 CLPP EEF1AKMT3 IL6
Column: oncotarget-07-84675-s003.xlsx-OTX015_signatures-Unnamed_33
Caption: time-dependent manner in both NSCLC sensitive and resistant cell lines (Figure 4, Supplementary Figures **S4**)

Genes (70): CLEC2D CCDC85B MCRIP1 PIGH INA ADARB1 IRF7 FAM234A H1-0 TUBB3 HES6 TDP1 MARCKSL1 RFESD CHCHD7 FOXRED2 FZD9 FAM89B H4C15 H2AC19 FNBP1 CIRBP TERF2IP NRIP3 TM7SF2 H2AC18 CKB H2AJ ASNS SYNM DCXR OSGIN1 BRD2 OCEL1 SERTAD1 H4C14 CCN2 PNPLA2 TST NEU1 CNFN CAPN5 H2AC6 TXNIP H2AC25 ID2 H2BC5 SEMA4F H2BC12 UBE2D4 H2AC11 H2AC20 BAMBI CITED2 H2BC11 DGKQ SERPINI1 PEG10 TAX1BP3 FGFR3 NUDT7 H4C8 CRISPLD2 MXD4 TUFT1 ROPN1L ZFP36 H1-2 NPTX2 H2BC21
Column: oncotarget-07-84675-s003.xlsx-OTX015_signatures-Unnamed_35
Caption: time-dependent manner in both NSCLC sensitive and resistant cell lines (Figure 4, Supplementary Figures **S4**)

Genes (85): FAM167A CSGALNACT1 DKK1 FGFBP1 HOXC8 TM4SF4 CXCL5 PON2 TPM1 IL11 SACK1H DDC IGFBP1 ETS2 ACOT2 ZNF689 SIRPA MYEOV MALL OAS1 TRIP6 GRB7 SLC7A7 B4GALT4 ZNF32 GALC E2F2 KRT80 TXNRD2 GAL3ST1 CRYZ TRIML2 FGB SYT13 PAPPA BAIAP2L2 JAG1 POLE2 SLC3A1 CPLX2 CDH1 ACOT1 INSL4 MGLL GPX2 PCED1B PDK4 ALDH3A1 FST ANXA8L1 CA9 DNAJC22 IGFBP3 RBPMS2 HGD DIPK1B CEACAM6 CCDC106 HOXB8 CLDN2 ANXA13 GABRA5 PMEPA1 CCL2 RAP1GAP DOK4 ACOX2 F2RL1 DBNDD2 PTGS2 NNMT HNF1B TEAD2 SULT2B1 S100A3 EDN1 MMP24 SNAP25 TRIB3 AGR2 MMP7 TM4SF18 ELFN2 TM4SF20 BAAT
Column: oncotarget-07-84675-s003.xlsx-OTX015_signatures-Unnamed_37
Caption: time-dependent manner in both NSCLC sensitive and resistant cell lines (Figure 4, Supplementary Figures **S4**)

Genes (73): CIRBP HBEGF H4C14 KHDRBS3 FAM234A CYB5D2 TTC12 ROPN1L CNFN H1-10 RFESD NEU1 FNBP1 POLG IFI6 RANBP6 MCRIP1 H2AC18 PNPLA2 TLN2 EPHX1 ASMTL H1-0 EIF4EBP2 DCXR DYNLRB1 ANTKMT H2AC11 MPC1 SURF1 OCEL1 IRF7 H2AC25 H2BC21 POLR2A RETSAT H2AJ H2AC19 CLEC11A H3C10 BNIP3L H4C15 HES6 CARHSP1 BCAP29 CCDC85B H2BC11 H2BC5 H3C7 TMSB15A NUDT7 TAX1BP3 MXD4 OSGIN1 HERC1 TXNIP H2AC20 TM7SF2 NPTXR DHRS2 CHMP1B UBE2D4 PNMA1 NECAB2 SERTAD1 H2BC12 BAIAP2 UCP2 INA TMEM179B DYNLL2 CYP20A1 PLCG2
Column: oncotarget-07-84675-s003.xlsx-OTX015_signatures-Unnamed_39
Caption: time-dependent manner in both NSCLC sensitive and resistant cell lines (Figure 4, Supplementary Figures **S4**)

Genes (58): EIF5A HOXA10 GTF3C6 ATP5PF INPP5D SKA2 RAD54L2 EEF1A1 PPID SPC25 TNK2 PAX6 ZYX SLC9A4 RPL3 FZD8 TPM3 SYDE1 B4GALT2 SNF8 RPS27 GSR SF3A2 BLOC1S1 KRAS PSMD8 BCL9 LRRC58 RAB42 ZNF775 HOXC10 NIT1 RPL11 KLLN RPS10 CITED2 F11R RACGAP1 FOXRED2 FIZ1 GNG13 ZNF787 LGMN ACYP1 MAP7D1 SS18 PBX2 TSKU SEMA4C GTSE1 AEN GSDMA HSPE1 TUBG1 WDR74 TAF8 LMAN2 DDX28
Column: oncotarget-07-84675-s003.xlsx-OTX015_signatures-Unnamed_41
Caption: time-dependent manner in both NSCLC sensitive and resistant cell lines (Figure 4, Supplementary Figures **S4**)

Genes (78): WDR47 ASF1B H4C14 PPP1R10 HSPA2 CDKN1A TEX14 H2BC21 PEG3 OAT TUFT1 CALM1 TXNIP IRF7 ANGPTL4 MKNK2 INTS6 H2AC19 CDKN1C SGK1 H3C15 TENT4B CHCHD7 H4C8 H3C4 DNAJB1 H2AJ HSPA1B H2AC18 FAM43A H4C15 RHOB EGR1 TENT5C HSPA1A H2BC12 CEBPA H2AC20 GFPT2 H2AC6 SAT1 CSRNP2 JUN IER5 SHISA2 NRARP MIDN H3C14 VASN ZNF627 NANOS1 INSIG1 TUBB3 HNRNPA2B1 SACK1D FOS IRS2 H3C10 NPTX2 BTG1 HINT3 H2AX H2AC25 HERPUD1 GADD45B NFKBIZ H2AC8 H2BC11 LFNG RASD1 CRISPLD2 ATAD2 TUBB4B MXD1 MYLIP CEBPB H2AC11 H2BC5
Column: oncotarget-07-84675-s003.xlsx-OTX015_signatures-Unnamed_43
Caption: time-dependent manner in both NSCLC sensitive and resistant cell lines (Figure 4, Supplementary Figures **S4**)

Genes (78): ZNF689 JADE1 TFAP4 EYA1 TOMM40L HOXB7 ZBTB4 PAFAH2 BNC2 KEAP1 ZNF585A RAI14 HOXA4 FOXF2 RACGAP1 SLC11A2 CDC42BPB GRINA BCL2L1 TBL1X E2F5 DIMT1 GJA1 ZMAT3 PAX6 RGS19 SYDE1 PBX2 ARHGAP19 AURKA TMEM101 ZFP64 RAB29 NUP35 HOXC8 SALL4 DUS2 ACOT2 TSEN2 HOXC6 RFX5 MMACHC ZNF32 HSPA1L HOXA5 ZMYND8 ARID3A LTV1 PDGFC PSMG4 RTL6 TRIAP1 BICRAL RNF214 FOXM1 ANKRD35 NR2F1 LYSMD2 ADGRL2 PCDH18 ERAP2 MID1IP1 PLCXD1 HOXC4 NUDT2 SMG7 FZD8 UBXN4 DDX59 PLEKHA2 RAPGEF2 USP21 TDP1 HOXA2 DTX3 PIGC EXOSC9 ZNF444
Column: oncotarget-07-84675-s003.xlsx-OTX015_signatures-Unnamed_45
Caption: time-dependent manner in both NSCLC sensitive and resistant cell lines (Figure 4, Supplementary Figures **S4**)

Genes (77): RRM2 ATF5 NRARP SOX18 MYLIP H3C7 EIF5A H3C10 TEX14 NHERF1 H4C14 NDRG1 PEG10 H2AJ MT1X CALM1 CDKN1C SLC6A8 SERPINE2 NFKBIZ TUBB4B H2BC11 METRNL TUBB3 SACK1D LFNG H2BC5 H2AC19 BRD2 SAT1 H4C15 HNRNPA2B1 H2AC25 H2AC6 SERPINI1 H1-2 VASN H2AC18 MXD1 DNAJB1 SLC9A1 IRF7 GLCE CRISPLD2 NXF1 FSCN1 RHOB INSIG1 NPTX2 TENT5C SHISA2 H2AC8 FAM43A MIDN H1-0 VGF JUN H2AC11 ULBP1 CDKN1A GRM2 MKNK2 CHCHD7 H2BC12 H2BC21 HSPA1A H2AC20 RASD1 BAIAP2 H4C8 ZFP36 TUFT1 H2AX GADD45B TXNIP H3C4 ANGPTL4
Column: oncotarget-07-84675-s003.xlsx-OTX015_signatures-Unnamed_47
Caption: time-dependent manner in both NSCLC sensitive and resistant cell lines (Figure 4, Supplementary Figures **S4**)

Genes (76): SLC11A2 PHOX2B KCNK2 ATOH7 CCDC86 ADGRB3 GUCY1A1 CACNB2 ZNF689 BHLHE40 HOXC8 SYT4 PALMD RAD51AP1 MMACHC BEND3 RP1L1 BRSK1 PLA2G12B NUFIP1 ZNF239 RERG MTUS1 VIM PLPPR4 NR2C1 C1QL3 DLG3 ZNF573 EBF1 ZNF462 GNRHR E2F2 N4BP2L2 SLC35F4 LIN28A EFS SOX7 SNUPN CEP41 TGFBI ZMYND8 FJX1 RMI1 ARHGAP32 SLITRK5 DCT RCOR2 KLHL3 LINGO1 OPRL1 PLCXD1 PHF19 RAP1GAP PLPPR5 CA12 DBNDD2 TOMM40L FAM135B SCARA3 INHBE ZNF532 DACT1 NUP35 MAP3K20 PLD6 LHX4 RFC3 POLE2 BCCIP RNF217 KMT5B DFFB SLC38A1 MVB12B SLC16A9
Column: oncotarget-07-84675-s003.xlsx-OTX015_signatures-Unnamed_49
Caption: time-dependent manner in both NSCLC sensitive and resistant cell lines (Figure 4, Supplementary Figures **S4**)

Genes (80): NEU1 WDR47 FBXO33 FAM53C ADARB1 YPEL1 TM7SF2 IER5 ATF3 ITGB5 SERTAD1 POLR2A FAM120B H2AX H2BC21 DNMT3B KLHL7 ERRFI1 FNBP1 H2AC18 PIM2 CCNYL1 CSNK1G1 CDKN2D STAT3 MKNK2 SERPINI1 FGFR3 ZSWIM6 EFNB2 TAX1BP3 AP3B2 DDIT4 CASP3 TUFT1 PAG1 RPS29 ASF1B TXNIP OCEL1 TST TAF12 PNPLA2 H2BC12 CBX4 NXF1 H2BC11 BAIAP2 JAK1 RHPN2 FZD9 H2BC5 TIPARP TESK2 OPN3 EPB41L5 OAT CSRNP2 H4C14 KLF2 TRIM4 LUZP1 H2AC6 FAM234A H1-10 RGS2 ARK2C H2AC25 VCL BRD2 SIPA1L2 CALM1 RHOB JUN PDE6D TMEM169 GLS CHCHD7 ELOVL4 NANOS1
Column: oncotarget-07-84675-s003.xlsx-OTX015_signatures-Unnamed_51
Caption: time-dependent manner in both NSCLC sensitive and resistant cell lines (Figure 4, Supplementary Figures **S4**)

Genes (85): HOXC6 VEGFB LSM5 DUSP6 ZNF777 PLD6 ZNF358 TIMCC PPP1R14A GPSM1 PTPRF CUL4A TNFRSF14 SCYL1 CCDC106 LY6H MATK MGAT3 TRABD ADAM2 HOXC8 HAX1 DBNDD2 CDC42EP5 TUBD1 ADAP1 PDGFC PITX1 DHX37 PDPN NSMAF MUC1 GPR162 ACADM EYA1 HCFC1R1 B4GALNT1 PRMT3 ZNF689 PRRX2 ZNF787 CA2 TXNRD2 SHE DPH6 PBX2 GAR1 RAP1GAP DBNDD1 PLEKHA2 TMUB2 CHST13 WTIP UBE2J2 ZNF467 KANSL1 RAD21 ABHD8 CLDN11 TM2D1 MESP1 SIVA1 MAPKAPK3 CHD5 FHL2 F12 FBXO6 TNS3 SALL4 SDHAF3 RBPMS2 ARL2 CAP2 RAPGEF2 SPNS1 SLC35G1 UBE2E1 BRSK1 RARA ARHGEF16 FLNC E2F3 GRK2 GPRC5C RAB3IL1
Column: oncotarget-07-84675-s003.xlsx-OTX015_signatures-Unnamed_53
Caption: time-dependent manner in both NSCLC sensitive and resistant cell lines (Figure 4, Supplementary Figures **S4**)

Genes (78): H2BC21 NUDT16L1 PTMS H2AC19 H2AC18 UCP2 EIF4G2 POLG SACK1D H2BC5 MT1X TUBB4B H4C15 ZC2HC1A H1-2 H2AC8 TRIM28 STX5 H2AJ SERPINI1 RETSAT H4C14 H2AC11 H4C5 PEG10 TERF2IP SLC6A8 H3C10 IRF7 SDHA JAK1 H3C4 H2BC12 GLCE CIRBP FOXO3 POLR2A BAIAP2 H3C14 DCXR CHCHD7 CPNE1 PPFIA1 H2AC20 OAT KIF5B ATAD2 H2AX DNAJB1 CSRNP2 VGF H2BC11 CALM1 G3BP1 MYLIP H2AC6 CDKN1C SAT1 NRARP MKNK2 HNRNPA2B1 DISP3 TXNIP RRM2 SGO2 NPTX2 CHKA NXF1 H4C8 H3C7 TUFT1 H2AC25 TEX14 SLC9A1 UBA1 CRISPLD2 VASN H1-0
Column: oncotarget-07-84675-s003.xlsx-OTX015_signatures-Unnamed_55
Caption: time-dependent manner in both NSCLC sensitive and resistant cell lines (Figure 4, Supplementary Figures **S4**)

Genes (77): GSG1 HNRNPA3 NAGPA EPB41L3 PALMD RXRG PRR3 IMPG2 BHLHE40 NPR2 PDC GUCY1A1 SLC1A7 KCNK2 TPD52L1 LYSMD2 ACOT2 HOXC8 HSD17B2 SLC6A15 CTPS2 NSG2 C1QL3 SRC PLD6 PLPPR5 EFS ARHGAP32 CHRNA3 PLCH2 BRSK1 DCT SRL RP1L1 ALG14 MMACHC GNAT2 DACT1 RAP1GAP ARHGEF6 ZNF689 ZNF532 LMO1 PPEF1 LIN28A NPS MSI2 TRIB3 INHBE AEN OPRL1 DBNDD2 SLC35F4 SAMD11 CRX PON2 AGL OSBP2 GNRHR PHF19 GTF3C6 CEP41 SOX7 MTUS1 ADGRB3 SCARA3 TOMM40L ATOH7 HAX1 RNF217 SLITRK5 WFDC1 LINGO1 NXNL1 F12 MVB12B CHRNA1
Column: oncotarget-07-84675-s003.xlsx-OTX015_signatures-Unnamed_57
Caption: time-dependent manner in both NSCLC sensitive and resistant cell lines (Figure 4, Supplementary Figures **S4**)

Genes (75): CSRNP2 SLC9A1 JAK1 IRF7 OAT KCTD13 PLXNA3 DCXR OCEL1 FAM234A H1-0 POLR2A SNX5 ELOVL4 FNBP1 CCDC92 FZD9 AFF4 TAX1BP3 TAF12 TST NPC2 CDKN2D ATF3 AMY1A ARK2C BRD2 H2BC11 TESK2 PAG1 EFNB2 KLHL7 VCL H2BC5 SLC22A17 RHBDD2 H2AC18 NEU1 ST3GAL3 ERRFI1 CIRBP SERTAD1 H2AC6 H2BC12 SIPA1L2 UBR3 WDR47 B2M LACTB SLC26A6 FGFR3 GLS TM7SF2 NXF1 SERPINI1 TXNIP EPB41L5 CEMIP2 H2AC19 CCNYL1 AMY1B JUP DHRS2 RPS29 TMEFF2 H3C10 NHERF1 H2BC21 ZSWIM6 RHOB PDLIM7 TP53INP1 H2AC25 TUFT1 PDE6D
Column: oncotarget-07-84675-s003.xlsx-OTX015_signatures-Unnamed_59
Caption: time-dependent manner in both NSCLC sensitive and resistant cell lines (Figure 4, Supplementary Figures **S4**)

Genes (82): ANKRD35 CDK6 EMP1 NTS CHST13 CCDC74B MMP10 E2F2 TSPO GAL TESMIN PER2 SLC6A15 CXCL16 ZNF532 EHBP1L1 E2F3 NFIB SFXN4 HOXC8 SIRPA CENPF MAPKAPK3 CA2 MGAT3 CCDC86 ZFHX3 ADAM2 VEGFB RBPMS2 TCEA3 RERGL RPS6KB1 HEY1 MESP1 POLE2 RAPGEF2 PTBP2 RCOR2 POC1B TMUB1 CCDC106 GALNT4 DUSP6 PYCR1 VANGL2 ETV4 CDC42EP5 BIRC3 FHL2 GPATCH4 IGFBP3 GAR1 BRIX1 DCN EYA1 LY6H RPL29 ZNF689 DCTPP1 TRIP6 KREMEN2 F12 NKX6-2 VGLL3 DUSP23 NOP16 AEN DBNDD1 RAB3IL1 PWWP2B SALL4 PLLP FJX1 DBNDD2 MRPL23 PLEKHA2 RUNX3 ALDH1A3 SOCS2 MACROH2A2 MUC1
Column: oncotarget-07-84675-s003.xlsx-OTX015_signatures-Unnamed_61
Caption: time-dependent manner in both NSCLC sensitive and resistant cell lines (Figure 4, Supplementary Figures **S4**)

Genes (75): H4C14 LSS NPTX2 H1-0 H2AC6 H2AJ CYP20A1 H4C8 JUN TSC22D1 DDIT4 H2AC8 SNX5 H3C10 BRD8 H2AC19 YPEL1 CIRBP H2AC11 NEU1 H1-2 DCXR TUBB3 MT1X CYP2R1 SAT1 EPHX1 H2BC11 VASN SERPINI1 H2BC5 ALDH6A1 CHCHD7 H2BC12 TXNIP MXD4 POLG TUBB4B POLR2A PCYOX1 TERF2IP PEG10 H3C4 RETSAT H4C15 FTL CPNE1 H4C5 GLCE SNX15 SGSH H2AC20 TUBG2 MYLIP H2AC18 H2AC25 LGMN WSB1 NANOS1 NXF1 SPTAN1 TUFT1 H2BC21 OAT RHOB PLCG2 GIT2 H3C7 CDKN1C POLR3GL BAIAP2 TAF12 OGDH ASMTL IRF7
Column: oncotarget-07-84675-s003.xlsx-OTX015_signatures-Unnamed_63
Caption: time-dependent manner in both NSCLC sensitive and resistant cell lines (Figure 4, Supplementary Figures **S4**)

Genes (79): SLC2A5 MMACHC DTX3 MSI2 RAP1GAP UNC5B NME1 PLD6 IRAK1 HOXC8 GNRHR TULP1 TRIB3 MAP4K1 PALMD OPRL1 WFDC1 CCND2 LIN28A NXNL1 ARR3 KCNK2 NAGPA SLC19A1 ARHGEF6 PDC PON2 RPL36A SAMD11 CHRNA1 SLC38A5 RAB41 INHBE BHLHE40 GTF3C6 USF2 DBNDD2 GNAT2 ARHGAP32 P3H4 CRX CC2D2A SLC35F4 SRC IMPG2 RP1L1 HEPACAM2 RXRG PLPPR5 RNF217 CACNB2 NPR2 NPS GSG1 MFNG TPD52L1 LINGO1 IFNGR2 CHRNA3 CTPS2 DACT1 OSBP2 PHF19 MXRA8 CPLX3 PLIN2 NSG2 RAC3 SHISA5 ADGRB3 GUCY1A1 PPEF1 KCNF1 DDN SLC1A7 TMEM98 TOMM40L HSD17B2 DCT
Column: oncotarget-07-84675-s003.xlsx-OTX015_signatures-Unnamed_65
Caption: time-dependent manner in both NSCLC sensitive and resistant cell lines (Figure 4, Supplementary Figures **S4**)

Genes (74): H2BC21 CCDC92 PLD3 EFNB2 CDKN2D H3C10 NEU1 B2M CEMIP2 EVI5L CNFN SYN2 TST ATOSA TXNIP TM7SF2 SIPA1L2 ST3GAL3 SLC26A6 H4C14 OSTF1 H2BC12 H2AC19 H4C8 CSRNP2 SNX5 TUFT1 TBC1D7 TAX1BP3 SERTAD1 H2AJ CRTAC1 JUP P3H1 RAB3IP SH3GLB2 FAM234A POLR2A SLC22A17 LACTB IRF7 CD99L2 H2AC18 ARK2C H1-0 TMEFF2 H2BC5 PDLIM7 UROS NHERF1 MFGE8 PEG10 VAMP1 CIRBP TMEM175 OAT ZSWIM6 SERPINI1 JAK1 NPC2 SDCBP DHRS2 H2BC11 H2AC25 DCXR LRCH4 OCEL1 FNBP1 SPSB3 SDHA H2AC6 TESK2 MXD4 D2HGDH
Column: oncotarget-07-84675-s003.xlsx-OTX015_signatures-Unnamed_67
Caption: time-dependent manner in both NSCLC sensitive and resistant cell lines (Figure 4, Supplementary Figures **S4**)

Genes (85): HOXC8 SIRPA RYR1 IGFBP3 HOXA4 CHST13 CLDN11 RSU1 FEN1 DLGAP5 VEGFB RPL29 GINS2 LY6H CDC45 TESMIN VANGL2 BIRC3 UHRF1 CDC25A TRIP13 RBPMS2 PPP1R1B AURKA SOX8 NTS DBNDD2 GPATCH4 MUC1 CDK6 NKX6-2 GAL ALDH1A3 EBI3 CA2 FOXM1 UBE2C TOMM40L ARHGDIG POLE2 TRIP6 RAB3IL1 GTF3C6 E2F3 ADAM2 TIMCC DBNDD1 MMACHC ZNF689 MCM4 EMP1 VGLL3 CH25H COTL1 MMP10 KREMEN2 SORBS3 MAPKAPK3 HMX2 ANKRD35 F12 NKX2-2 SALL4 CDCA7 CLPP TMEM98 CDC42EP5 SAMD11 DCTPP1 IFRD2 RPRML MCM5 RANBP1 E2F2 CRABP2 FAM171A1 PLLP SDF2L1 CALB2 GALNT4 RAPGEF2 MACROH2A2 MRPL23 CAMK2N1 ETV4
Column: oncotarget-07-84675-s003.xlsx-OTX015_signatures-Unnamed_69
Caption: time-dependent manner in both NSCLC sensitive and resistant cell lines (Figure 4, Supplementary Figures **S4**)

Genes (70): H4C15 SLC22A17 VASN RETSAT BAIAP2 TUBG2 PINK1 SGSH H1-2 TXNIP SEMA4F TUFT1 TP53INP1 CPNE1 WSB1 SAT1 ARPC3 EGR1 H2AC11 NEU1 H2BC18 TSC22D1 LIMA1 CHKA PEG10 ASMTL NUDT7 H2AJ CLIC4 MXD4 H2AC19 H3C7 ZSWIM8 H2BC21 OSTF1 H2BC5 SDCBP GTF2I H2AC25 JAK1 TUBB4B H3C4 H2AC21 LDHD SPTAN1 H4C8 HNRNPA2B1 SNX5 MYLIP H2BC12 H4C5 ARMCX1 JUN POLR3GL STAT3 H4C14 NANOS1 NOMO3 IRF7 PLCG2 RPS29 H2AC8 OAT H2AC20 H3C14 H2AC6 H2BC11 H2AC18 H3C10 USP11
Column: oncotarget-07-84675-s003.xlsx-OTX015_signatures-Unnamed_71
Caption: time-dependent manner in both NSCLC sensitive and resistant cell lines (Figure 4, Supplementary Figures **S4**)

Genes (83): SLC38A5 GTF3C6 PPP1R14A HOXC8 ARHGEF6 LIN28A RS1 MSI2 SORBS3 RPL36A PLCH2 GNAT2 TEAD2 DNMT3L RAB41 RP1L1 ACTA2 SLC35F4 ARR3 OPRL1 PDE6H ALOX5AP ALPL HSD17B2 NXNL1 DBNDD2 DCT PDC SLC2A5 E2F2 PDE6A DLK1 CRABP2 TPM2 CCND1 F12 CCDC106 ITPR3 CTPS2 EEF1A2 INHBE RAP1GAP CMTM7 SLC1A7 CD44 GNGT1 TPD52L1 PNMA3 NPS PON2 ADGRB3 ZC3HAV1 VIM NPW OLAH MATK BHLHE40 CHRNA1 NPAS1 MAPKAPK3 GPR19 MAP4K1 PPEF1 KCNF1 RNF217 RCVRN CCND2 TSPO OSBP2 SERPINF1 CCL14 MYADM AMHR2 ATOH7 RXRG PLIN2 GNRHR NSG2 PALMD GSG1 AIPL1 UROD MFNG
Column: oncotarget-07-84675-s003.xlsx-OTX015_signatures-Unnamed_73
Caption: time-dependent manner in both NSCLC sensitive and resistant cell lines (Figure 4, Supplementary Figures **S4**)

Genes (51): SERPINI1 MT1X RPS29 MT2A PHPT1 TAX1BP3 ZSWIM6 H1-0 H3C10 CNFN H2AC19 H2BC5 TUFT1 H2BC11 B2M TMEFF2 P4HA1 H4C8 SERTAD1 GABARAP CDKN2D MCRIP1 FAM234A DHRS2 CRTAC1 H2AC20 NAA38 MT1A TXNIP CIRBP BNIP3 H3C7 DCXR H2BC21 H2AJ TST PEG10 H1-2 H4C15 SIPA1L2 H2BC12 ERC1 TRAPPC6A MT1H H2AC6 H2AC25 AP3B2 MT1G H2AC18 H4C14 SLC22A17
Column: oncotarget-07-84675-s003.xlsx-OTX015_signatures-Unnamed_75
Caption: time-dependent manner in both NSCLC sensitive and resistant cell lines (Figure 4, Supplementary Figures **S4**)

Paper: PMC5354535
